Gene lists read by software from the paper's tables and supplementary files (Rummagene). Names were converted to human gene symbols, whatever the organism studied; row order is not kept.

Genes (113): ADGRG5 AGAP2 ANGEL1 APAF1 ARVCF BLNK C8G CA9 CABIN1 CASP3 CCDC148 CD34 CELSR1 CERS6 CFAP45 CLTA COL1A1 CPA3 CPEB2 CREM CSTA CXCL8 DCTN4 DDX60 DEPTOR DIXDC1 EDA EGR3 EHHADH ELAPOR1 EPB41 ERAP2 ESPN EWSR1 FAM131B FCRLA FGF17 FSD1L GBP6 GREB1 HDAC2 IGLON5 INTS14 INVS KBTBD2 KCNAB2 KCNC1 KCTD17 KDM5C KMT2B LCN15 LIMCH1 MAP4K5 MEX3C MISP MPLKIP MRC1 MTMR2 NFIX NHSL1 NIFK OASL ONECUT2 OS9 OSBPL3 OSBPL8 PAXX PCOLCE2 PDZD7 PPM1A PPP1R12B PPP1R8 PTPRJ QTMAN RAC1 RASAL1 RBM20 RELB RIOX1 RIPK4 RNF6 RTP4 SAA1 SACK1C SCUBE2 SCYL1 SEC24A SEPTIN6 SERPINB9 SLC29A1 SSRP1 STK17A SUN1 TBC1D9B TDRKH TET1 TMCO2 TMEM231 TRAPPC8 TRIM22 TRPM1 TRUB2 UPF3B USO1 USP54 VSTM2B WDR19 WDR41 WTAP ZDHHC13 ZNF227 ZNF445 ZNF687
Column: Table_3.XLSX-Table_S3-Unnamed_10
Caption: the upstream and downstream of 80 DElncRNA transcripts, forming 91 pairs (Supplementary Figure 1; **Supplementary Table 3**)  Co-localization between the differentially expressed lncRNAs and their predicted differentially expressed cis target genes  Click here for additional data file

Genes (586): ABCA4 ABCC1 ABLIM2 ACO1 ACRV1 ACTL6A ACTR3B ACVR1C ADAMTS14 ADAMTS19 ADAMTS6 ADCY6 ADGRB2 ADGRG5 ADGRL2 AFDN AFF3 AFM AGAP2 AGBL4 ALDH1A1 ALDOB ALOX15 ALPK3 ALPL ANGEL1 ANKRD2 ANKRD28 ANKRD31 ANO1 ANO5 APAF1 APBB2 APOC1 ARHGAP20 ARHGAP23 ARHGEF2 ARL3 ARNT ARVCF ATP2C2 ATP6V1B1 ATP9B ATPAF2 ATXN2 AUH BFSP1 BHMT2 BIN1 BLNK BMAL1 BMP3 BNC2 BPIFB3 BRD10 BST2 BTBD16 BTLA C1QTNF5 C1R C8G CA9 CABIN1 CACNA1C CACNA1H CALB2 CAMTA1 CANX CAPN8 CASP3 CCDC102A CCDC138 CCDC14 CCDC148 CCDC158 CCDC172 CCDC180 CCR9 CD34 CD5 CD68 CDC42SE2 CDC45 CDCA2 CDHR4 CELSR1 CERS6 CFAP210 CFAP45 CHD8 CHL1 CHPT1 CLCA1 CLEC4D CLEC4G CLMN CLNK CLTA CMA1 CNN3 COBLL1 COG7 COL1A1 COL1A2 COL4A1 COL4A3 COL6A3 COLEC12 CPA3 CPA6 CPB1 CPEB2 CPNE7 CREB3L1 CREM CRISPLD1 CRYBA2 CSTA CTU2 CXCL10 CXCL8 DACH1 DCTD DCTN4 DDIAS DDX60 DENND3 DEPTOR DGKG DHX40 DHX58 DIAPH3 DIO2 DIP2C DISC1 DISP2 DIXDC1 DLG5 DLX2 DMBT1 DNAH3 DNAI3 DNAJB11 DNM3 DOCK3 DPY19L2 DRD2 DSP DUSP9 DVL3 DYDC2 EDA EFCAB5 EGR3 EHHADH EIF2AK2 EIF4E2 ELAPOR1 ELP6 EMILIN3 EML2 EOMES EPB41 EPHB3 ERAP2 ERO1B ESCO2 ESPN ESYT2 ETV4 EWSR1 EXOC7 EXPH5 EXT1 FABP1 FAM107A FAM131B FAM151A FAM184A FBXW11 FBXW8 FCRL1 FCRLA FGF17 FHOD3 FILIP1L FKBP1B FLNC FMN2 FNBP1L FRAS1 FSCN3 FSD1L FSTL4 FUNDC2 FUT7 GALC GALNT6 GBP6 GDF11 GDF2 GFRA1 GHR GHSR GNAS GPC5 GPR142 GPR151 GREB1 GRIN2C GSTM4 HDAC2 HDLBP HELZ2 HEPACAM2 HERC6 HESX1 HEXIM2 HIP1 HMGXB3 HPX HS3ST3A1 HSPG2 HTRA1 HYAL4 IDH3G IFI44L IFIT1 IFIT2 IGF2R IGLON5 IL5RA IMPDH1 IMPG2 INSR INSYN2A INTS14 INVS ISG15 ITGA11 ITGAD ITPR1 ITPRID2 JADE2 KBTBD2 KBTBD4 KCNAB2 KCNC1 KCNF1 KCNH1 KCNJ16 KCNQ1 KCNT1 KCTD17 KDM5C KIAA1210 KIAA1614 KIDINS220 KIF13A KIF15 KIF21A KIF21B KIF26A KISS1R KLB KLHL13 KLHL4 KLRF1 KMT2B KMT2D KMT5B KRT24 KRT27 LARP4 LCN15 LCN8 LGALS1 LGALS2 LIF LIMCH1 LIMS2 LIPE LMAN1L LRFN2 LRP4 LSM14A MAP3K9 MAP4 MAP4K5 MAST2 MCF2L MCF2L2 MCHR1 MDH1 MEGF10 MEI4 MEN1 MEP1B METTL21C MEX3C MISP MME MMP12 MMS22L MON2 MPLKIP MPZL3 MRC1 MRC2 MST1 MTAP MTMR2 MTUS1 MTX3 MX1 MX2 MYBPC3 MYCT1 MYMK MYO18A MYOF MYT1 NAP1L2 NAV2 NCF2 NDEL1 NDRG4 NDUFV3 NEGR1 NEK11 NEURL1 NFASC NFIB NFIX NHERF4 NHSL1 NIFK NOS3 NOTCH4 NPLOC4 NRK NRTN NRXN2 NTF4 NTN1 NUP153 NUP85 NYX OAS2 OASL OBSL1 OCLN OFD1 ONECUT2 OR6M1 OS9 OSBPL3 OSBPL8 OSTC PADI4 PAK3 PALLD PANK3 PAPLN PATZ1 PAXX PCDH19 PCOLCE2 PCSK6 PDE1A PDE4DIP PDZD7 PENK PERP PFKFB1 PGAP1 PHC2 PHF5A PHKA1 PHKB PHOX2A PI15 PIGN PIGR PKP1 PLCH2 PLEKHG2 PLSCR1 PMFBP1 POC5 PODXL PODXL2 POLR2A PON1 PPIG PPIP5K1 PPM1A PPP1R12B PPP1R8 PPP2R1B PPP4R4 PPT2 PRKG2 PRMT3 PRRC2C PRSS55 PRUNE2 PTPRH PTPRJ QTMAN RAB11FIP1 RAB6A RAC1 RAP1GAP2 RASAL1 RBM20 RBMX2 RCN3 RELB REM1 RETN RETREG1 RHPN2 RIMKLA RING1 RIOX1 RIPK4 RNF212B RNF213 RNF6 RPGRIP1L RPL27A RRBP1 RSPH4A RTL9 RTP4 RUFY4 RYR2 S100G SAA1 SACK1C SAMD3 SAMM50 SCN4B SCN9A SCPEP1 SCUBE2 SCYL1 SDK2 SEC24A SERINC1 SERPINB13 SERPINB6 SERPINB9 SETD4 SEZ6 SGSM1 SH3TC2 SHROOM2 SI SIDT1 SIPA1L1 SLC13A2 SLC16A5 SLC25A34 SLC25A35 SLC25A4 SLC29A1 SLC37A3 SLC44A2 SLC4A9 SLC8B1 SLC9A2 SLC9A3 SLCO1B3 SMIM24 SNX9 SPATA16 SPESP1 SPO11 SPPL3 SPTBN1 SPTY2D1 SRBD1 SRPRA SSBP4 SSRP1 STK17A STOX2 STRADB STS STX18 SUN1 SUSD2 SYCE1 SYDE2 SYNGR4 SYT16 SYT6 SZT2 TACC2 TASP1 TBC1D30 TBC1D4 TBC1D8B TBC1D9 TBC1D9B TBCCD1 TCF7L2 TDP2 TDRKH TENT4B TES TESMIN TET1 TFAP2A THSD7A TJP1 TKTL1 TMCC3 TMCO2 TMEM174 TMEM231 TMEM25 TNC TNNT2 TNRC18 TNRC6C TNXB TOM1L2 TPPP2 TRAK2 TRANK1 TRAPPC8 TRIM22 TRIM29 TRMT5 TRPC3 TRPC4AP TRPM1 TRUB2 TSHZ2 TTC8 TUB TVP23B TXNDC2 TYMS TYRO3 UACA UBR1 UNC5C UNC80 UPF3B USO1 USP19 USP25 USP54 VCAN VEZT VSTM2B VSX2 VWA5A WBP1L WDR19 WDR41 WDR86 WNK2 WNT6 WTAP XAF1 XG XIRP1 XPO4 XRN2 ZBP1 ZBTB34 ZCCHC3 ZDHHC13 ZFYVE9 ZNF142 ZNF227 ZNF445 ZNF687 ZNF696 ZNF804B ZNF831
Column: Table_2.XLSX-Table_S2-Unnamed_4
Caption: were identified. At 36 dpi, 1,305 DElncRNAs and 328 DEmRNAs were detected (Figure 3; **Supplementary Table 2**)  The differentially expressed lncRNAs and mRNAs at 12 hpi, 24 hpi, 96 hpi, and 36 dpi  Click here for additional data file

Paper: PMC8277978
